Paper: PMC3922472
Gene lists read by software from the paper's tables and supplementary files (Rummagene). Names were converted to human gene symbols, whatever the organism studied; row order is not kept.

Column: v2.xml-Table_2-Unnamed_0
Genes (8): AR, BSG, CASP4, COX5A, ERMAP, FLT3LG, KY, MTR
